Paper: PMC5482631
Source: Rummagene, which extracts columns of genes from supplementary tables. Genes are given as human symbols even where the study used another organism, and not in the table's order.

Column: oncotarget-08-35973-s003.xlsx-Sheet1-Unnamed_1
Caption: genes (368, 249 and 31 for poorly-, moderately- and well-differentiated HCC, respectively) (Figure 2A; **Supplementary Table 2**)
Genes (646): EIF3E, PXDN, POLR2K, SPC24, YARS1, MRPL9, DCAF13, EIF5B, CTBS, KAT2B, ECM2, EPB41L4B, UROC1, MAL2, CDCA3, ECM1, KNG1, ADAMTS2, UQCRB, PSMD2, PSMB3, PFDN6, ANGPTL3, CD109, JCHAIN, P2RY13, HMGA1, CDC20, STARD13, IYD, IQGAP2, TPX2, PNMA3, TRIM54, UBXN10, CCND1, ABCA6, NHLRC1, SMAD6, GPT2, AASS, TDO2, MND1, HINT1, MRPL48, GOLGA6C, TTC36, MASP1, CDCA4, TBXA2R, GRAMD1C, HMGN2, SLC38A2, RPLP1, GABRE, HDGF, GNA14, PANK1, BAK1, KLF9, DAP3, MT2A, UGP2, RIPPLY2, ALPK3, NGFR, RPS2, TTC39A, TYW2, FBXO27, FOLR2, MCM4, PPM1K, FOXO1, DNAJC9, CTXND1, FGG, ACADL, IQGAP3, SCARF1, FGB, PDE7B, RECQL4, GGH, ARK2C, APOA5, BYSL, MZT2A, ACADSB, TENM1, CRIP3, CBX8, SASH1, ENHO, DLC1, ALDH8A1, GPATCH4, CASS4, RANBP10, SPATA18, NDUFB9, SATB1, GEMIN6, ENY2, RORA, FOXP2, FLVCR1, MT1E, HNRNPC, NRP1, CETN2, MYLK, NOVA1, EML1, BKGD, XTBD1, HMBS, PAH, MRPS28, RPL37, GPT, RIPK2, CHMP4A, HSD17B14, GJB2, FAAP24, CLEC10A, GLS2, CENPH, BUD31, PITPNA, NUDCD1, PLD4, TMEM47, LAMTOR5, KLKB1, COLEC10, IFI27L1, OIT3, KLHDC3, RABEP1, KBTBD11, HSPD1, MTERF3, HMGN5, VIPR1, MSRA, HAMP, CYP4V2, KIF22, CDCA5, ILF2, CYP3A4, LONRF1, RBMS1, TRANK1, CHLSN, CTTNBP2, SKA1, NOPCHAP1, RNF181, DNAJB11, ADH1A, DUSP16, GYS2, ASPG, CBR4, CD4, CDC14B, GRAP, MED30, F2R, TSLIG1, AGXT, NR2F6, BCAT2, DPF3, TMEM70, PA2G4, LYVE1, RAB40B, VIRMA, LILRA2, ZNF706, NRP2, CHCHD2, CHAF1B, LRAT, PLXNA3, TGFBR3, PLCG2, UBE2C, CXCL14, PLPP3, PPP2R5D, SMAD7, CYP2C8, FRMD4B, CYP2C9, DTL, AGO2, TXNL4A, ANTXR2, IGFBP3, CYP4F3, SLC35D1, FGA, HSD11B1, VPS25, KLF12, FAM163B, ADPRHL1, PRDX1, CENPW, PAXX, AKR1C1, PSMD13, TVP23B, CDHR2, CD302, RASSF8, FYB2, LONP2, MRPS21, CCL14, DDI2, HGFAC, NAALADL2, KMT5C, PLK1, PHLDA1, BMP10, H2AC25, SCGN, PIK3C2G, CRELD2, LAGE3, DAAM1, DUSP23, SLC25A33, COA6, COA3, NME1, SACK1D, SULT2A1, MRPS12, NIPAL1, SLC22A9, HS3ST3B1, HPD, SLC6A12, SRRD, CEBPA, SKAP1, SULT1E1, ST6GAL2, E2F8, PAFAH1B3, ATP6V1C1, DIRAS3, PVALB, HRAS, POLR2D, PTPRG, GNAZ, TUT7, PTPRB, PABIR1, SLC9B2, FERMT2, TLCD4, PRPSAP1, ARPC1A, SYNE1, YWHAZ, CHCHD7, ANKFY1, MRPL15, TNKS, NAP1L5, NECAB3, TNFRSF10C, GDF2, PTP4A3, ADAMTSL3, ESRP2, PSMB4, RBL2, FAM149A, CPED1, MRPL13, DSCC1, TXNRD1, CAPN12, TMEM220, SCP2, AXL, STAB2, PRKAG2, MTCH1, ABCA8, RRAGD, BOLA1, RPL10A, RAN, RNF125, TSPAN7, NEDD8, FLYWCH2, SLC2A10, F11, KCNAB1, HHIP, TIGD2, SFXN4, MDFIC, ITGA9, CXCL2, AURKB, UGT1A1, RAB13, VEGFB, RCAN1, PON3, ATF5, TIMM50, COX4I2, BCO2, SPATS2, EPB41L4A, AHR, SLC39A14, PITPNM3, RPS6KB2, MRPS5, PPIA, GABARAPL1, CNIH4, NR2F1, SFRP5, CCDC85C, CYP2C19, HERC1, N4BP2L1, BIVM-ERCC5, LSM10, TCEA1, CDH5, CDCA8, CEP120, RETREG1, PLSCR4, RBP1, HROB, MAF, NOTCH2, LRRC4, CLEC4G, SNED1, USP53, G6PC1, S1PR1, NRM, PRRG1, UTP23, CCT4, SSNA1, DMRTA1, BMPER, DNAH14, PARP6, HOMER1, CDO1, RMDN2, SLC7A8, PHLDB2, AZGP1, ART4, ADH1B, ANG, MXD3, UBE2S, MISP, PGM5, GPAM, MIS18A, NELFE, TSTD1, HLF, EPOR, PAK1IP1, SLC39A1, ENPEP, LASP1, RBIS, DERL1, TFPI2, EXPH5, DRG1, FAM241B, RNF180, SLC7A2, PDGFC, NDUFAF6, SNAPIN, UGDH, ARHGAP31, STAB1, PSMB5, WWC2, TMEM106C, IFITM10, UBE2V2, TPRG1, MYCT1, CLEC4M, CYC1, CYP2U1, MZT2B, DDOST, ACSL5, MESP1, TRAPPC4, NR3C2, PRRG4, FAM50A, SLC38A6, RNASEL, SPSB2, COA8, RUNDC3B, ANKRD16, SPIRE1, RUSC1, ITGAD, TSPAN8, PIGC, AURKA, TRAF2, CHIC2, B3GNT3, UBE2T, CCDC34, TBXAS1, LDB2, SIGLEC7, ADCY1, UTP18, CXCL12, AQP9, UTP14C, CYP8B1, PMF1, HRCT1, TIMELESS, CHMP4C, SLC46A3, DMGDH, DARS2, ADAMTS13, DAD1, TDRP, ATP5F1E, GLYATL1, COPS5, HSPBP1, ADRB2, CDC6, SEC11C, CRYL1, CSE1L, FUCA2, LMO2, AMACR, CCNB2, DNAJC25, MFAP3L, UFC1, MAN1C1, SLC5A1, DIXDC1, MYC, PGLYRP2, FAM222A, TUFT1, KLHL2, TIMM10, POLE2, ONECUT1, COX8A, RPL30, LTAP1, C8orf76, NME4, CYB561D2, DUSP6, ANXA2, TROAP, AOX1, NME2, UQCC2, PSMG1, CLEC3B, TEK, ADH1C, RPL10, PDE2A, GCGR, MRPL21, FZD4, CKS1B, RPLP0, SGO1, RIPOR3, ZMAT1, ALDH2, C1S, NUGGC, E2F1, LGALS1, SLC4A4, SHMT1, CNST, SF3B6, ZFP1, SLCO2B1, IL18R1, ACYP2, FAM180A, TRPV1, NDFIP2, DEAF1, ETFRF1, DBT, CA5A, CPB2, PPL, RPP40, IGFBP1, CCNF, LILRB5, WASHC5, ASAP2, SLC25A47, ELFN1, SECISBP2L, MRPS18A, NAT1, IGSF3, RAMP3, MRPL27, ELK3, MTHFD1, TACC3, ATOH8, NSMCE2, ABHD15, NUDT6, EBP, MCM5, ELOC, MYZAP, RTL5, USP38, SQLE, LATS2, SETMAR, SLC9A9, ANGPTL6, COX6B1, ATP5MF, FAT4, IGF2, MMEL1, ABCA9, PMF1-BGLAP, AKAP12, AKR1C3, GPX7, TMEM74, MRPL11, MPC2, DNLZ, CHCHD1, CNTN3, AUTS2, CDC25C, TUBB4B, CD55, PLXDC2, DUSP1, AHCY, CAVIN2, SAE1, RGN, NOP58, KDR, GNG4, H2AC20, DNAJC12, ZHX1-C8orf76, TUBE1, ANXA13, NDUFC2, FOXM1, TMEM100, FARP2, ATP5MC1, PPIB, PSRC1, TSLP, PTH1R, ABCF1, FNDC3A, LSM4, RAB5IF, RTN3, TMEM147, NTN4, CPS1, CX3CR1, WDR62, TEAD2, SYT9, TUBA1C, CFAP221, ERG28, CFHR5, PKHD1, HAX1, RUMY4, SNTB1, PRKDC, KCNJ8, TNFRSF10B, MTARC2, MTFR1, MPDZ, PDIA6, CCT3, DMD, TUBA1B, RELN, SPP2, HSPE1, SLC27A5

Column: oncotarget-08-35973-s003.xlsx-Sheet1-Unnamed_5
Caption: genes (368, 249 and 31 for poorly-, moderately- and well-differentiated HCC, respectively) (Figure 2A; **Supplementary Table 2**)
Genes (285): FCGR3B, ATOH8, GORAB, ADD3, VMO1, TMED3, SLAMF7, VWCE, SULT1A2, SEPSECS, QDPR, SYPL2, MT2A, CBS, FAM151A, ENO3, GPER1, ARLN, SPAG5, CCR1, CIDEB, LILRA5, HSD17B2, INTS7, CYBB, MICU1, RHOB, FBP1, MT1X, GIMAP6, PDGFC, HSPA1B, SLCO1B3, TPPP2, CLDN15, CCDC198, NAALADL2, RDH5, ZFP36L1, SLC1A3, ADH1B, COTL1, FICD, OIT3, FAS, EVI2B, SRGN, CLCN7, CYB5D2, CD247, HSPA4L, NOCT, GNMT, ARHGAP25, TCF21, VSIG4, CLEC4G, AADAT, DOCK8, TLR4, IL20RB, KNSTRN, GPT2, LILRA2, UGT3A1, CALHM6, ITLN1, GBP5, SPRY2, ACADS, KBTBD11, PLCH2, ANXA3, RCL1, RAC2, BIN2, CD300A, ASS1, TBXAS1, KHDC4, GFRA1, PRKAR2B, FAM171A1, PAQR6, FGFR3, C1orf162, SMAD6, CCNB1IP1, PTPRD, SLC16A4, ASPG, EHD3, MT1M, SPP2, PGP, PCK1, MT1E, PARP1, CETP, MAST4, INTS3, SLC9A9, HOGA1, CYP4V2, RGL1, GABARAPL1, SOX5, GIMAP5, PALM2AKAP2, CD226, KLHL29, DUT, PLAC8, FAM149A, ZFP1, ESR1, TAPT1, PFKFB3, CYP2C9, PITPNM3, KLRK1, ERRFI1, AVPI1, E2F1, SLC17A3, MT1F, IRF8, PTH1R, IGFBP3, SLC49A3, FERMT2, PGM1, RAB20, PLEK, CSF1R, LRRC25, FAM13A, SERPINA11, CYTIP, FCN3, AFP, RASGRP2, SKA3, SLC25A33, TREH, PLEKHA2, PROM1, SERPINA4, CD79B, ZNF165, CCDC170, PACSIN3, MBL2, PKHD1, SLC22A10, RCAN1, CD5L, FGGY, SLC25A15, CDC6, GATD3, STIP1, TARP, CYB561, DNALI1, AZGP1, MOGAT2, MT1G, BASP1, NR0B2, DOCK10, CD4, ALOX5AP, CES4A, DMRTA1, PEX11G, CDC14B, SUSD4, CYP2E1, SYCE3, ADGRG2, SERPINA5, TCIM, SLC6A12, EFHD1, ANKRD55, NDRG2, ST3GAL1, CFP, HPD, TMEM192, EPRS1, MYO1F, GSTZ1, GCH1, NDFIP2, GPSM1, HGS, ALDH6A1, SOWAHB, FEZ1, LRAT, AKR1C3, INS-IGF2, GPR171, EFCAB12, PTPRC, CDKN3, GPHN, CR1, S100A12, MS4A1, FXN, GDF2, GPR146, HGFAC, IL10RA, DPP3, PFN2, SMOC1, IL7R, MYH14, PCOLCE2, CLN3, CD180, SAT2, SLC31A2, MARCO, FGL2, NPC1L1, GNAO1, FOXP2, CAVIN2, MAF, TRIM22, HACD4, SMIM1, ARHGAP10, ERICH5, CDC37L1, UGT2B10, ANGPTL3, HMGCL, PDE7B, FYN, CNGA1, GCGR, AXL, EHD4, S100A8, GPR65, CD3E, RNF152, GABRP, NAAA, GZMA, CYP4A11, NR3C2, PBX1, SLC7A7, SCIMP, NARF, TTC36, IGF2, GPM6A, CD8A, NAT8, SELL, TRPV4, TYMP, SPATA18, BEX1, SIGLEC9, PER1, PANK1, AQP9, DSE, SLC25A47, CAMK2B, FPR1, CSF3R, GRHPR, GCDH, BMP10, GPD1

Column: oncotarget-08-35973-s003.xlsx-Sheet1-Unnamed_9
Caption: genes (368, 249 and 31 for poorly-, moderately- and well-differentiated HCC, respectively) (Figure 2A; **Supplementary Table 2**)
Genes (43): CDH5, CENPA, KIF20A, KIFC1, CYP2B6, C7, SLC44A2, TPX2, HBA1, PDE2A, BEX1, CDA, MIDN, CCNB2, CETP, HAL, TCF21, CD4, CHST4, HBA2, FXYD6, CCL23, BMP5, ID3, LILRA5, PRC1, GADD45B, NPC1L1, CDKN2C, FCGR3B, TINAGL1, APLNR, SRPX, NGFR, OLFML3, BIRC5, CLEC4M, RDH12, AURKA, CXCL2, CKS2, RRM2, ZWINT

Column: oncotarget-08-35973-s003.xlsx-Sheet1-Unnamed_15
Caption: genes (368, 249 and 31 for poorly-, moderately- and well-differentiated HCC, respectively) (Figure 2A; **Supplementary Table 2**)
Genes (617): STARD5, TDRP, KBTBD3, RUFY4, LDLRAD4, WHRN, ZBTB41, AIF1, PDK4, PLEKHM3, PGAP4, LASP1, KMT5C, TROAP, SLC26A5, ELK3, NICOL1, FAM241B, CDADC1, MREG, EFTUD2, ANKRD42, NPR3, COX10, CCNB2, SLC1A2, HPR, CNST, CDCA3, MRPL13, SGO1, MESP1, SRFBP1, PIK3C2B, MRPS12, C8A, CENPH, NNAT, PCDHB15, TCF12, MRPS28, SLC1A4, PLAAT1, ANKRD50, HOOK3, GPR68, RPL30, LDB2, NSMCE2, MTFR2, MTERF3, LY9, SPACA6, CDHR3, STK32C, SERPINC1, AKR1D1, RIPPLY2, ADRB2, SOWAHD, EBF3, POLE2, NR5A2, EVPLL, ADA, SSBP4, ADGRG1, KIFC1, KPNA7, SHROOM3, TYW2, ZNF280D, CDC14B, GAREM2, NTNG2, GFRA1, NRM, VAMP8, BRSK1, SASH3, ATP5IF1, ZNF783, NOVA1, TMEM220, MZT2B, IFT70A, IFI30, CATSPERE, ARRDC5, P2RX1, RALGAPA2, SPATS2, PKP3, ABAT, CCR10, SLC45A2, UBE2C, C1QB, AKAP19, CYC1, CEACAM21, SCGN, KIF22, COL4A4, CDCA8, PRH1, HSD17B14, KDR, PIP4P2, ATP2A3, TMEM74, ST8SIA5, CXorf65, CCNF, NSD2, GCNT2, TMED7-TICAM2, MIS18A, RYR1, ERC1, PCDHGA12, NSUN6, GARIN5A, PALM2AKAP2, UQCRB, ITGB7, TXNRD1, ADGRE3, CDC20, AGL, TMEM185B, ZNF862, TAF4B, TYROBP, EFCAB6, ADH1A, TMEM191C, SLC35D1, AUTS2, ANKRD16, CCDC158, GOLM2, PER2, PRRG1, GNAZ, HAVCR2, ZNF462, CDC25C, NLRP14, LILRA5, ATP5MC1, ARSK, MBL2, CHAF1B, CLDN12, GNG4, S100A3, ETFRF1, RABEP1, ESRRG, JAKMIP1, CENPW, PGRMC1, CFAP57, COL25A1, ABCA9, IKBKE, COA1, WDR54, CAPN12, TMEM231, RAN, PNKP, DNLZ, PROX1, EGFL6, SLC6A6, BAK1, C6, ZNF224, SLC30A10, NME4, STEAP4, TMEM51, FAU, C4BPA, CFHR2, PPM1M, IFI35, GPX7, KCNG3, PLPP3, GBP7, GATA3, LCK, CLDN18, MPPED1, UGT1A4, POLA2, SEL1L3, CACNA1I, TERB1, CYP4F2, PAXX, APOBEC3C, SECISBP2L, ARV1, PSMB3, HSPBP1, ISCA2, HMGN2, PALM3, RMDN2, PLK1, TRIM54, ATP5MJ, SLC30A1, PKP2, RAB5IF, RRM2, SLC22A24, REG4, MRPL20, CFHR1, NIPSNAP3B, AKR1C1, CFAP61, DOK2, SNX16, FANCE, MGAT3, NDOR1, PDPR, ZNF648, GLYATL1, EBAG9, MRPL27, FAM135A, YTHDC2, CFHR3, PLIN4, RALGPS2, REC8, MZT2A, TNFSF8, ANKMY1, SLIRP, SLC12A3, HROB, NR1I3, CD300LG, AMD1, ZNF341, GJB2, CAVIN2, PDE11A, RB1, PRRX2, RPS6KB2, RXFP4, MYC, PLEKHG7, CAMK1, ANKDD1A, GPATCH2, PRKAG2, ZBTB42, KNG1, RINL, FSTL4, MAGI1, TEDDM1, NAT1, PPL, TMEM272, SOX5, PHF20L1, MICU3, PECR, PIF1, SAE1, RIPK2, ATP6V1C1, C10orf95, CCND1, PABPC4L, RBIS, NPTX1, SEC16B, ERO1B, ASPHD2, TNKS, SSTR1, MYCT1, TSPAN8, ACAP1, CEP15, C1QTNF9B, SLC67A2, ASIC5, UBE2S, PPP1R1C, FMO3, ATF5, CHMP4C, TRAF2, HMBS, MIA3, TMC3, ST3GAL6, CFI, TARBP2, UBE2V2, SCIN, RBM25, RAB40B, YWHAZ, WSB1, TICRR, AURKB, TTC23L, CD7, C3, DNAJB9, RTN4RL1, AMY2B, MSMO1, VPS25, SHROOM2, RPS6KA3, UBXN8, PACRG, SNX19, EXT1, YBX1, HDX, SCRT1, CACNA2D4, CD300LF, NDUFB9, S1PR4, ATP7B, SRGAP3, FANCD2, ZHX1-C8orf76, PSMB5, PTP4A3, UCP2, DNAH1, SIAE, SPATA22, ADH6, VEGFB, ENOSF1, TECTA, NOTCH2, SLC39A14, ZP3, PNMT, AASS, ZMAT1, CYP8B1, C10orf105, PON1, SRD5A2, HPX, POLR2L, ATOSA, SLC2A10, DNAJC12, ZNF594, GNGT2, C8orf76, OR56B4, LAGE3, CRYL1, EIF5B, DMD, GYS2, PHETA2, CDC6, CFHR5, SPC25, ZAP70, ELAVL2, JOSD2, FNDC3A, ADAT2, CCDC88A, CASP5, TM7SF2, ADCY10, TPX2, RAD51D, PCSK6, KCNAB1, CABP7, RUMY3, MTCL2, HSD11B1, CTNNA3, TBC1D8B, SEC14L2, ACKR4, ANKRD12, MELTF, DRP2, DSCC1, TVP23B, CFHR4, ERN1, EML1, NBPF11, GOT2, PDE4DIP, CA5A, PID1, SEMA3B, FARP2, INSR, ST6GALNAC2, SLC23A2, FGF2, TAC4, ZCCHC14, AP1G2, BCL11A, NECTIN3, SKA1, ERICH3, GOLGA6D, AURKA, CHRM5, KATNAL1, LSM4, ALG11, PRSS55, GNA14, CGNL1, TRAF5, THNSL2, FGGY, SLC13A4, MAL2, C1QA, HSD3B2, DCAF13, CARMIL2, KTI12, GUCY1A2, RSPH14, C12orf60, AKR1C3, PLEKHS1, SECTM1, ZNF518A, CLSPN, MOGAT1, ARRDC3, HLA-DRB1, ATP5F1E, RNF125, CYB561D2, SALL1, CDC7, LATS2, AFF4, CASS4, EDNRB, PCDHGA11, ZFP1, CCDC134, JAK3, FMO5, LRRC4, FZD4, C1orf226, FAT4, EDEM3, CDCA4, HOXA1, EIF3E, THAP2, AKTIP, TP63, DISP3, COBL, DLGAP3, SDE2, HELLS, TEAD2, ZCWPW2, ADH1B, PPIAL4G, TEX9, PNMA3, COX4I2, GABRE, POLR2K, RUNX3, RUMY2, SLC6A12, CHEK1, WDR62, RPLP1, CARMIL1, DHRS7, ST6GALNAC3, RTKN2, RNF180, COBLL1, BDNF, ARMS2, CDO1, ZC3H12C, APOB, VXN, ATP13A2, UTP14C, RAB3D, NKAIN1, VIP, POLR2D, CFAP126, SLC47A1, TJP1, ENY2, TACC3, PCDHA1, COA8, SDR9C7, ZNF442, UPB1, CIT, MMEL1, CBR4, UGT3A1, CDC42BPA, FOXM1, SLC10A3, PON3, CST6, CDCA5, UGDH, ISG20, SNED1, ELK4, ZNF706, ZNF572, RAB33A, PERM1, SMAD1, C1QC, FYB2, HBP1, IL6ST, HERC1, TLCD5, MFAP3L, TAFA2, CHLSN, RFX2, MCM4, U2AF1L4, FYB1, NOS1AP, ZSWIM3, TLL1, RAB42, ANXA13, PRDX1, CMA1, AQP9, DOCK1, SMC4, INTS8, SLC2A2, ARHGAP9, SSNA1, SPDEF, EPS8, FCER1G, TCAF2, VAMP5, E2F2, SORL1, ENPEP, POMC, LONP2, F5, HJV, TXNL4A, SLC22A25, WASHC5, PGBD3, HS3ST3B1, RUMY4, MID2, PSMD2, RAPGEF4, SLC46A3, RBL2, IFNLR1, ASTN1, FBXO6, DMGDH, PRRG4, PROX2, PACSIN1, RGN, LRRC70, PPARA, SHMT1, CARD11, MAP2K6, ADPRHL1, SUSD4

Column: oncotarget-08-35973.nxml--Gene_Symbol
Caption: > 2, a total of 1020 DEGs were detected including 372 up-regulated genes (313, **4**)  Top 20 down-regulated genes of poorly differentiated HCCANGPTL6GJB2DAAM1SLC4A4NUGGCDUSP16DMDFGBSPIRE1SLC46A3SPATA18CDH5CYP4F3HS3ST3B1LYVE1ADAMTSL3PPM1KTNKSAPOA5KNSTRN
Genes (20): LYVE1, NUGGC, TNKS, APOA5, SLC46A3, DMD, SPATA18, ADAMTSL3, SPIRE1, ANGPTL6, CYP4F3, DUSP16, GJB2, DAAM1, FGB, CDH5, PPM1K, KNSTRN, SLC4A4, HS3ST3B1
